Source: Rummagene, which extracts columns of genes from supplementary tables. Genes are given as human symbols even where the study used another organism, and not in the table's order.

Genes (5): ACTN4, MYH10, MYO9B, SRGAP3, SWAP70
Column: fncel-12-00217.nxml--Construct
Caption: pEGFP-N**1**  The primers used for each mutationACTN4MYO9BSRGAP3SWAP70MYH10

Paper: PMC6085419
